Source: Rummagene, which extracts columns of genes from supplementary tables. Genes are given as human symbols even where the study used another organism, and not in the table's order.

Genes (10): C3, F8, CD1A, C4A, F7, PROZ, CD4, F3, SLC10A4, SLC25A5
Column: brainsci-15-01269.nxml-Table_4-Channel_Name

Paper: PMC12730206
